Paper: PMC11210978
Gene lists read by software from the paper's tables and supplementary files (Rummagene). Names were converted to human gene symbols, whatever the organism studied; row order is not kept.

Column: ABPID9-000008-026129_1.nxml-TABLE_II-Gene
Genes (29): BHLHE40, CASC3, CCN2, DDIT4, FGFR2, FOSB, G3BP1, GADD45B, GPRC5A, HBEGF, HES1, IER3, IL6, KDELR2, LBR, NET1, NFATC2, PHKB, PROS1, PTGS2, SENP6, SKIL, SYPL1, TCTN1, UBE3B, UFM1, USP6NL, USP7, XPO7
